Paper: PMC11959270
Source: Rummagene, which extracts columns of genes from supplementary tables. Genes are given as human symbols even where the study used another organism, and not in the table's order.

Column: ccr-24-2460_supplementary_table_s3_suppst3.xls-Supplementary_table_S2-Supplementary_Table_S3_Unpaired_SAM_analysis_comparing_gene_expression_at_day_28_in_responders_and_non-responders; ccr-24-2460_supplementary_table_s3_suppst3.xls-Sheet1-Supplementary_Table_S3_Unpaired_SAM_analysis_comparing_gene_expression_at_day_28_in_responders_and_non-responders
Genes (184): PDCD1 IRF1 ORMDL3 STAT4 DNALI1 CXXC5 GRB7 FGFR2 NDC80 JCHAIN TRPV6 PIM2 PGR CDC20 ETFA TNFRSF17 GZMA KLRD1 XBP1 CD86 KIF23 STARD3 DGKD AFF3 PNMT THSD4 IL34 GZMB GNLY IRF8 TOP2A SIAH2 RRAGA HLA-C KLK5 ID4 BRCA1 ABCC11 TYMS IL23A KRT14 IL18R1 SLC39A6 EAF2 SH2D1A KRT18 KLRB1 CDC6 MYBL2 GATA3 CD79A PHGDH ORC6 CD3D AGR2 TMEM45B CDCA5 CXCL8 LAX1 CENPA SLAMF1 NEK2 NAT1 MND1 DNAJC12 KRT5 CD7 CCNE1 ACTR3B CD68 CCNB1 AR CXCL9 CXCL13 CREB3L4 PUM1 IGL SPDEF EXO1 MDM2 TSPAN13 NQO1 MMP11 F12 ACTG2 FHOD1 FGFR1 MYC MELK CX3CL1 AURKA CD4 KCTD9 BCL2 E2F1 BAG1 MPHOSPH6 TCAP KYNU AGR3 CD40 UBE2T NTN3 IFT38 S100A9 PTTG1 CNTNAP2 CDKN3 CD19 GAPDH BLVRA MSLN LGALS9 MMP1 CD2 POU2AF1 RAD51 FGFR4 MRAS CENPF MAB21L4 GPNMB CD8A GABRP CD27 ERBB2 NDRG2 NFIB TACSTD2 LY9 MAGED2 ERBB3 ESR1 MUCL1 CD274 GSDMB CEP55 STAT1 ZNF552 PSMD3 ANLN SERPINB5 CCND1 UBE2C RRM2 ITK GPR160 MIA EGFR MAPT KIF2C TTK IL2RG CCNB2 CRYAB BUB1 MID1 BIRC5 FA2H ASPM BOC TFCP2L1 RB1 CDH3 CDCA8 IRF4 NUF2 EOMES ISG20 BRCA2 NECTIN4 FOXC1 CTLA4 FOXA1 KRT6B ERBB4 CD3G MLPH CXCR6 MFSD2A SFRP1 CD84 MKI67 KRT17
